Source: Rummagene, which extracts columns of genes from supplementary tables. Genes are given as human symbols even where the study used another organism, and not in the table's order.

Genes (11): ABCG2, AQP4, CLDN5, MCAM, NOS3, OCLN, PECAM1, PGP, SLC22A8, SLC2A1, TJP1
Column: 42003_2024_Article_5857.nxml-Table_2-Gene

Paper: PMC10901775
